Paper: PMC10759752
Source: Rummagene, which extracts columns of genes from supplementary tables. Genes are given as human symbols even where the study used another organism, and not in the table's order.

Column: 13075_2023_3236_MOESM5_ESM.xlsx-Table_S6-Table_S6_Correlation_between_each_gene_s_expression_calculated_from_44_specimens
Caption: possible in January 2023. We utilized three datasets; the breakdown is shown in Table S**1**  Additional file 5: Table S1. Breakdown of replication sets. Table S2. Cellular characteristics of responders & non-responders after three months of treatment. Table S3. Results of an association analysis of gene expression between non-responders and responders (before treatment). Table S4. Results of an association analysis of gene expression between non-responders and responders (three months after treatment). Table S5. Results of gene set enrichment analysis between non-responders and responders. Table S6. Correlation between each gene's expression calculated from 44 specimens. Table S7. Association test of estimated expression in monocytes between responders and non-responders. Table S8. Results of an association analysis between mean expression of TLR5,MYD88 and IL17RA and 67 proteins. Table S9. Results of an association analysis of protein levels between responders and non-responders before treatment. Table S10. Results of meta-analysis of replication sets. Table S11. List of 166 genes that shows significant difference between responders and non-responders in the replication set as well as contribute to monocyte enrichment. Table S12. Results of gene set enrichment analysis of the 166 genes, shown in Supplementary Table S11
Genes (5): HGF IL17RA MYD88 TIRAP TLR5
